Paper: PMC10798476 (part 2 of 2)
Source: Rummagene, which extracts columns of genes from supplementary tables. Genes are given as human symbols even where the study used another organism, and not in the table's order.

Column: pone.0296925.s005.xlsx-Planilha1-Table_S4
Genes (971): AADACL2, AARS1, ABCA12, ABCC9, ABCD2, ABTB3, ACER1, ACOXL, ACP7, ACSS1, ADA2, ADAMTS17, ADAMTSL3, ADGRE3, ADGRG3, ADGRG5, ADGRG6, ADM2, ADORA2A, AFF2, AHNAK2, AJUBA, AKAP19, AKR1B10, AKR1B15, AKR1C1, AKR1C2, ALDH1L2, ALDH2, ALDH3B2, ALOX12B, ALOXE3, AMER2, ANKDD1A, ANKRD18B, ANKRD35, ANXA6, ANXA8L1, AP1S1, APLP1, APOBEC3G, AQP3, AQP9, ARHGAP15, ARHGAP44, ARHGAP9, ARID3A, ARL4D, ARMCX3, ARSI, ASCL2, ASNS, ASPG, ASPHD2, ASPRV1, ASTN2, ATAD3C, ATF5, ATG4C, ATM, ATOSA, ATP2A3, ATP6V1C2, B4GALNT3, B4GALNT4, B9D1, BAMBI, BANK1, BBOX1, BCAN, BCL11B, BCL2L10, BET1, BHLHA15, BHLHE40, BICD1, BICDL2, BIN2, BLM, BMF, BMI1, BMP6, BMP8B, BMPR1B, BNC1, BNIPL, BOK, BPIFC, BRCA2, BRME1, BSCL2, BSPRY, BTBD8, BTG2, BTK, BTN3A1, C16orf54, C17orf107, C19orf33, C2orf92, C3orf70, C4A, C4B, C4orf50, C6orf132, C6orf141, C6orf15, CADM1, CALML3, CALML5, CAPNS2, CARD8, CARMIL2, CASP10, CASP14, CASZ1, CBFA2T3, CBR1, CBR3, CBS, CC2D2B, CCDC117, CCDC121, CCDC163, CCDC180, CCDC30, CCDC69, CCDC86, CCDC88A, CCL18, CCPG1, CD180, CD19, CD1A, CD1E, CD207, CD27, CD38, CD53, CD79A, CD79B, CDC42BPG, CDHR1, CDK14, CDKN2B, CDSN, CEACAM6, CEACAM7, CEBPA, CELSR2, CENPX, CEP128, CEP170B, CEP97, CERKL, CES2, CFAP20DC, CFAP54, CFL2, CHAC2, CHIT1, CHST2, CIBAR2, CITED4, CKB, CKMT1A, CLCC1, CLIC4, CLPTM1L, CLTB, CMTM7, CNFN, CNR1, CNTN4, COBL, COCH, COL17A1, COL4A3, COL4A4, COL4A6, COL7A1, COMP, CPEB4, CPNE5, CPNE7, CRACDL, CRACR2B, CRB3, CREB3L2, CRYAB, CRYBG1, CRYBG2, CSF2RB, CSF3R, CSRP2, CST6, CSTB, CTBS, CTH, CTNNBIP1, CTSV, CWH43, CXCL10, CXCL11, CXCL14, CXCL9, CXCR1, CYBA, CYP26B1, CYP27C1, CYP2C18, CYP39A1, CYP4F22, CYRIA, CYSLTR1, CYSRT1, CYTIP, DACT2, DAPL1, DBI, DBNDD1, DCC, DDX3Y, DDX60, DEFB1, DEFB103B, DEFB4A, DENND3, DENND5B, DENND6B, DERL1, DERL3, DIPK1A, DLX3, DMKN, DNAJB9, DNAJC3, DOCK2, DOCK8, DOHH, DOK3, DPEP2, DRAP1, DSC1, DSC2, DSC3, DSG1, DSG3, DSP, DUOX1, DUOXA1, DUSP28, DYNAP, E2F1, E2F5, EAF2, EDEM1, EDEM2, EFNA3, EFNB1, EFS, EIF1AY, EIF2AK3, EIF2AK4, EIF6, ELF5, ELL3, ELMO1, ELMO3, ELOVL4, EML5, ENDOU, ENO2, ENPP4, ENTPD1, EPB41L4B, EPGN, EPHB3, EPHB6, EPHX3, EPN3, EPOR, EPPK1, ERBB2, ERBB3, ERLEC1, ERN1, ERO1B, ERVH48-1, ESR1, ESR2, ESRP2, EVI2A, EVI2B, EVPL, EXPH5, EYS, F12, FABP5, FAM107B, FAM110C, FAM117A, FAM167A, FAM25A, FAM3D, FAR2, FASN, FBP1, FBXO16, FBXO27, FBXW10B, FBXW7, FCER1A, FCGBP, FCGR2A, FCGR2B, FCGR3B, FCHO1, FCHSD2, FCN1, FCRL2, FCRL5, FCRLA, FCRLB, FDXR, FERMT1, FFAR2, FGFR2, FICD, FKBP11, FLG2, FLI1, FNDC1, FNDC10, FNDC3A, FNDC3B, FOSL1, FOXN1, FOXP2, FPR1, FPR2, FREM2, FUT8, FXYD3, FZD10, GBP1, GCA, GFI1, GGT6, GIPR, GJA3, GJB2, GJB3, GJB5, GJB6, GLB1L2, GLCCI1, GLRX, GLT1D1, GMPPB, GNA15, GNB3, GNG7, GOLGA7B, GPC1, GPR15LG, GPR160, GPR37, GPR55, GPRIN2, GPSM3, GPX2, GRAMD2A, GRB7, GRHL2, GRIN2C, GSDMA, GSDMC, GSTA4, GSTM2, GUCY1A2, GVQW3, GYPC, H2AC14, H2AC15, H2AC16, H2AC4, H2AC7, H3C11, H3C13, H3C4, H4C1, H4C4, HAS1, HAS3, HCLS1, HDAC9, HEPHL1, HERC6, HERPUD1, HES5, HGF, HID1, HIVEP3, HLA-DOB, HLA-DQB2, HMGCR, HOPX, HR, HRAS, HS3ST3A1, HS3ST4, HSD17B11, HSH2D, HSP90B1, HSPA13, HSPA1B, HTR3A, ICAM2, ICAM3, IFFO2, IFI27, IFI44, IFNAR1, IFNAR2, IGLL5, IKZF1, IKZF3, IL10RA, IL16, IL17RE, IL1B, IL36R, IL36RN, IL5RA, IMPA2, INAVA, INKA1, INPP4A, INSIG2, INSYN2B, IPO4, IRAG2, IRF4, IRX1, ISG15, ISG20, ITGA8, ITM2C, IVL, JSRP1, JUP, KBTBD8, KCNA2, KCNA3, KCNAB1, KCND1, KCNH1, KCNJ8, KCNK1, KCNK10, KCNK7, KCNMB3, KCNN3, KCTD15, KDF1, KDM5D, KIAA0040, KIAA0513, KLC3, KLF16, KLF4, KLHL6, KLK10, KLK11, KLK13, KLK5, KLK6, KLK8, KNTC1, KRT1, KRT10, KRT14, KRT15, KRT16, KRT2, KRT5, KRT6A, KRT6B, KRT6C, KRT75, KRTCAP2, KRTDAP, L3MBTL4, LAD1, LAMB3, LAMB4, LARP1B, LAX1, LBHD1, LCE3D, LCE3E, LDLR, LGALS7, LGALS7B, LGALS9C, LGALSL, LHX6, LILRA2, LILRA6, LILRB1, LIME1, LIN7A, LMAN1, LMNA, LORICRIN, LRATD1, LRIF1, LRRN1, LTB4R, LTB4R2, LY6D, LY6G6C, LY6K, LY9, LY96, LYPD2, LYPD3, LYSMD3, MAB21L4, MAFB, MAGEH1, MAN1A1, MANEA, MAP3K6, MAPK8IP2, MAPT, MBNL2, MEF2C, MEFV, MEI1, MERTK, MGAM, MGAT2, MGAT3, MINAR1, MIXL1, MMD, MME, MMP3, MN1, MNDA, MPP3, MPZL2, MROH6, MSI2, MST1R, MT1G, MT1X, MTCL1, MTHFD2, MUC15, MUC3A, MX1, MYC, MYEF2, MYH14, MZB1, NCF1, NCF2, NCF4, NDRG1, NEB, NECTIN1, NECTIN4, NEDD9, NEFL, NEFM, NEK5, NEU3, NFE2, NFE2L3, NFIX, NGEF, NHLH2, NIBAN2, NIPAL4, NLGN3, NLGN4Y, NLRP12, NLRP14, NLRX1, NMU, NOPCHAP1, NOS1, NPR3, NR5A2, NSDHL, NSG1, NTRK2, NTRK3, NUCB2, NUGGC, NUPR1, NXPE3, OAS3, OGT, OLFM2, OLR1, ORAI2, ORMDL1, OTOP3, OTX1, OVOL1, OVOL2, P2RX1, P2RX4, P2RY1, P2RY10, P2RY13, P2RY8, P3H2, PACSIN3, PADI2, PAG1, PAQR5, PARM1, PCDH17, PCDH7, PCDHGC3, PCED1B, PCMTD1, PDGFD, PDK1, PDK4, PDLIM2, PDLIM3, PDXP, PECAM1, PERP, PGBD5, PGM3, PGPEP1, PI3, PIGP, PIK3C2G, PIK3CG, PIM2, PIP5K1B, PIP5KL1, PITPNM3, PITX1, PKP1, PKP3, PLA2G3, PLA2G4D, PLA2G4E, PLA2G4F, PLAG1, PLCG2, PLEK2, PLEKHG3, PLPP5, PLXNC1, PNOC, POF1B, POU2AF1, POU2F2, POU3F1, PPCDC, PPM1K, PPP2R2C, PRAG1, PRDM1, PRDX4, PREB, PRIMA1, PRKCB, PRLR, PROK2, PRR22, PRSS27, PRSS3, PRSS8, PRTG, PSAT1, PSCA, PTGER3, PTK2B, PTK6, PTMS, PTP4A3, PTPN7, PTPRF, PTPRZ1, QPCTL, QPRT, QSOX1, RAB25, RAB30, RAB38, RAB39B, RAC2, RAD17, RAPGEFL1, RARG, RASAL1, RASGRP3, RASSF6, RBBP8NL, RCSD1, RGL3, RGMA, RGPD2, RHBDD1, RHOD, RHOH, RHOV, RIN1, RIPOR2, RMI2, RNASE6, RNASE7, RNF222, RNF225, ROR1, RPS4Y1, RPTN, RSAD2, RTN4RL1, RWDD2A, S100A10, S100A14, S100A16, S100A2, S100A8, SACK1A, SACK1B, SACK1C, SACK1F, SACK1G, SACK1H, SAMSN1, SAR1B, SBSN, SCAMP5, SCN3A, SCNN1D, SCNN1G, SDR9C7, SEC11C, SEC14L1, SEC24A, SEC24D, SEC62, SEL1L, SEL1L3, SELENOS, SELL, SEMA4B, SEPTIN3, SEPTIN5, SERPINA3, SERPINB13, SERPINB4, SERPINB5, SERPINB7, SERPINI1, SETDB2, SFMBT2, SFN, SFRP4, SFTPD, SH2B2, SH2D5, SHANK2, SIRPB1, SIRPB2, SKAP2, SLAMF6, SLAMF7, SLC11A1, SLC15A2, SLC16A9, SLC17A9, SLC1A4, SLC22A3, SLC25A42, SLC25A45, SLC26A9, SLC27A6, SLC2A1, SLC2A11, SLC33A1, SLC39A8, SLC41A2, SLC43A1, SLC47A1, SLC47A2, SLC50A1, SLC5A1, SLC6A11, SLC7A7, SLC7A8, SLFN11, SLPI, SLURP1, SLURP2, SMAP2, SMPDL3B, SOWAHC, SOX15, SOX5, SOX6, SOX9, SP140, SPAG17, SPAG4, SPATS2, SPCS1, SPCS2, SPCS3, SPINK5, SPINK7, SPMIP4, SPRR1A, SPRR2G, SPTBN2, SRGN, SSR3, SSR4, SSTR2, ST6GAL1, ST6GALNAC4, ST8SIA4, STAC2, STAP1, STAP2, STK17B, SULT2B1, SVIP, SWT1, SYVN1, TACC2, TAGAP, TAS1R3, TASL, TBC1D9, TBCEL, TBXAS1, TCEANC, TCF4, TCN2, TDO2, TENM4, TENT5B, TENT5C, TG, TGM5, TGM6, TGM7, THAP5, THEM5, THEMIS2, TIFA, TINCR, TIPE3, TLCD4, TLR1, TLR10, TLR6, TLR9, TMC5, TMED5, TMEM132B, TMEM156, TMEM182, TMEM198, TMEM263, TMEM265, TMEM39A, TMEM40, TMEM54, TMEM71, TMEM79, TMPRSS13, TMT1A, TNFRSF10C, TNFRSF13C, TNFRSF17, TNNT2, TNS4, TOR3A, TOX, TP53AIP1, TP53INP1, TPD52, TPST2, TRAM1, TRAM2, TREM1, TREML2, TREX2, TRIM29, TRIM7, TSHR, TSPAN12, TSPAN13, TSPO, TTC22, TTC39A, TUBA1C, TUBA4A, TUBB2A, TUBB4B, TXLNB, TXN, TXNDC11, TXNDC15, TXNDC5, TXNIP, TYRO3, UBA5, UBE2J1, UGT2B17, UMAD1, UNC13A, UPK3BL1, USH1G, USP43, USP48, USP9Y, UTY, VAMP1, VANGL2, VASH2, VAV1, VIT, VLDLR, VNN2, VOPP1, VSIG8, VSNL1, WFDC12, WFDC5, WFS1, WIPI1, WNT2, WNT7B, WNT9A, WSCD1, XBP1, XKRX, ZBP1, ZBTB32, ZBTB38, ZDHHC2, ZFAT, ZFP69B, ZFY, ZMAT1, ZNF185, ZNF214, ZNF215, ZNF253, ZNF275, ZNF281, ZNF37A, ZNF546, ZNF69, ZNF750

Column: pone.0296925.s005.xlsx-Planilha1-Unnamed_1
Genes (973): AADACL2, AARS1, ABCA12, ABCC9, ABCD2, ABTB3, ACER1, ACOXL, ACP7, ACSS1, ADA2, ADAMTS17, ADAMTSL3, ADGRE3, ADGRG3, ADGRG5, ADGRG6, ADM2, ADORA2A, AFF2, AHNAK2, AJUBA, AKAP19, AKR1B10, AKR1B15, AKR1C1, AKR1C2, ALDH1L2, ALDH2, ALDH3B2, ALOX12B, ALOXE3, AMER2, ANKDD1A, ANKRD18B, ANKRD35, ANXA6, ANXA8L1, AP1S1, APLP1, APOBEC3G, AQP3, AQP9, ARHGAP15, ARHGAP44, ARHGAP9, ARID3A, ARL4D, ARMCX3, ARSI, ASCL2, ASNS, ASPG, ASPHD2, ASPRV1, ASTN2, ATAD3C, ATF5, ATG4C, ATM, ATOSA, ATP2A3, ATP6V1C2, B4GALNT3, B4GALNT4, B9D1, BAMBI, BANK1, BBOX1, BCAN, BCL11B, BCL2L10, BET1, BHLHA15, BHLHE40, BICD1, BICDL2, BIN2, BLM, BMF, BMI1, BMP6, BMP8B, BMPR1B, BNC1, BNIPL, BOK, BPIFC, BRCA2, BRME1, BSCL2, BSPRY, BTBD8, BTG2, BTK, BTN3A1, C16orf54, C17orf107, C19orf33, C2orf92, C3orf70, C4A, C4B, C4orf50, C6orf132, C6orf141, C6orf15, CADM1, CALML3, CALML5, CAPNS2, CARD8, CARMIL2, CASP10, CASP14, CASZ1, CBFA2T3, CBR1, CBR3, CBS, CC2D2B, CCDC117, CCDC121, CCDC163, CCDC180, CCDC30, CCDC69, CCDC86, CCDC88A, CCL18, CCPG1, CD180, CD19, CD1A, CD1E, CD207, CD27, CD38, CD53, CD79A, CD79B, CDC42BPG, CDHR1, CDK14, CDKN2B, CDSN, CEACAM6, CEACAM7, CEBPA, CELSR2, CENPX, CEP128, CEP170B, CEP97, CERKL, CES2, CFAP20DC, CFAP54, CFL2, CHAC2, CHIT1, CHST2, CIBAR2, CITED4, CKB, CKMT1A, CLCC1, CLIC4, CLPTM1L, CLTB, CMTM7, CNFN, CNR1, CNTN4, COBL, COCH, COL17A1, COL4A3, COL4A4, COL4A6, COL7A1, COMP, CPEB4, CPNE5, CPNE7, CRACDL, CRACR2B, CRB3, CREB3L2, CRYAB, CRYBG1, CRYBG2, CSF2RB, CSF3R, CSRP2, CST6, CSTB, CTBS, CTH, CTNNBIP1, CTSV, CWH43, CXCL10, CXCL11, CXCL14, CXCL9, CXCR1, CYBA, CYP26B1, CYP27C1, CYP2C18, CYP39A1, CYP4F22, CYRIA, CYSLTR1, CYSRT1, CYTIP, DACT2, DAPL1, DBI, DBNDD1, DCC, DDX3Y, DDX60, DEFB1, DEFB103B, DEFB4A, DENND3, DENND5B, DENND6B, DERL1, DERL3, DIPK1A, DLX3, DMKN, DNAJB9, DNAJC3, DOCK2, DOCK8, DOHH, DOK3, DPEP2, DRAP1, DSC1, DSC2, DSC3, DSG1, DSG3, DSP, DUOX1, DUOXA1, DUSP28, DYNAP, E2F1, E2F5, EAF2, EDEM1, EDEM2, EFNA3, EFNB1, EFS, EIF1AY, EIF2AK3, EIF2AK4, EIF6, ELF5, ELL3, ELMO1, ELMO3, ELOVL4, EML5, ENDOU, ENO2, ENPP4, ENTPD1, EPB41L4B, EPGN, EPHB3, EPHB6, EPHX3, EPN3, EPOR, EPPK1, ERBB2, ERBB3, ERLEC1, ERN1, ERO1B, ERVH48-1, ESR1, ESR2, ESRP2, EVI2A, EVI2B, EVPL, EXPH5, EYS, F12, FABP5, FAM107B, FAM110C, FAM117A, FAM167A, FAM25A, FAM3D, FAR2, FASN, FBP1, FBXO16, FBXO27, FBXW10B, FBXW7, FCER1A, FCGBP, FCGR2A, FCGR2B, FCGR3B, FCHO1, FCHSD2, FCN1, FCRL2, FCRL5, FCRLA, FCRLB, FDXR, FERMT1, FFAR2, FGFR2, FICD, FKBP11, FLG2, FLI1, FNDC1, FNDC10, FNDC3A, FNDC3B, FOSL1, FOXN1, FOXP2, FPR1, FPR2, FREM2, FUT8, FXYD3, FZD10, GBP1, GCA, GFI1, GGT6, GIPR, GJA3, GJB2, GJB3, GJB5, GJB6, GLB1L2, GLCCI1, GLRX, GLT1D1, GMPPB, GNA15, GNB3, GNG7, GOLGA7B, GPC1, GPR15LG, GPR160, GPR37, GPR55, GPRIN2, GPSM3, GPX2, GRAMD2A, GRB7, GRHL2, GRIN2C, GSDMA, GSDMC, GSTA4, GSTM2, GUCY1A2, GYPC, H2AC14, H2AC15, H2AC16, H2AC4, H2AC7, H3C11, H3C13, H3C2, H3C4, H4C1, H4C4, HAS1, HAS3, HCLS1, HDAC9, HEPHL1, HERC6, HERPUD1, HES5, HGF, HID1, HIVEP3, HLA-DOB, HLA-DQB2, HMGCR, HOPX, HR, HRAS, HS3ST3A1, HS3ST4, HSD17B11, HSH2D, HSP90B1, HSPA13, HSPA1B, HTR3A, ICAM2, ICAM3, IFFO2, IFI27, IFI44, IFNAR1, IFNAR2, IGLL5, IKZF1, IKZF3, IL10RA, IL16, IL17RE, IL1B, IL36R, IL36RN, IL5RA, IMPA2, INAVA, INKA1, INPP4A, INSIG2, INSYN2B, IPO4, IRAG2, IRF4, IRX1, ISG15, ISG20, ITGA8, ITM2C, IVL, JSRP1, JUP, KBTBD8, KCNA2, KCNA3, KCNAB1, KCND1, KCNH1, KCNJ8, KCNK1, KCNK10, KCNK7, KCNMB3, KCNN3, KCTD15, KDF1, KDM5D, KIAA0040, KIAA0513, KLC3, KLF16, KLF4, KLHL6, KLK10, KLK11, KLK13, KLK5, KLK6, KLK8, KNTC1, KRT1, KRT10, KRT14, KRT15, KRT16, KRT2, KRT5, KRT6A, KRT6B, KRT6C, KRT75, KRTCAP2, KRTDAP, L3MBTL4, LAD1, LAMB3, LAMB4, LARP1B, LAX1, LBHD1, LCE3D, LCE3E, LDLR, LGALS7, LGALS7B, LGALS9C, LGALSL, LHX6, LILRA2, LILRA6, LILRB1, LIME1, LIN7A, LMAN1, LMNA, LOC102723407, LRATD1, LRIF1, LRRN1, LTB4R, LTB4R2, LY6D, LY6G6C, LY6K, LY9, LY96, LYNX1, LYPD2, LYPD3, LYSMD3, MAB21L4, MAFB, MAGEH1, MAN1A1, MANEA, MAP3K6, MAPK8IP2, MAPT, MBNL2, MEF2B, MEF2C, MEFV, MEI1, MERTK, MGAM, MGAT2, MGAT3, MINAR1, MIXL1, MMD, MME, MMP3, MN1, MNDA, MPP3, MPZL2, MROH6, MSI2, MST1R, MT1G, MT1X, MTCL1, MTHFD2, MUC15, MUC3A, MX1, MYC, MYEF2, MYH14, MZB1, NCF1, NCF2, NCF4, NDRG1, NEB, NECTIN1, NECTIN4, NEDD9, NEFL, NEFM, NEK5, NEU3, NFE2, NFE2L3, NFIX, NGEF, NHLH2, NIBAN2, NIPAL4, NLGN3, NLGN4Y, NLRP12, NLRP14, NLRX1, NMU, NOPCHAP1, NOS1, NOX5, NPR3, NR5A2, NSDHL, NTRK2, NTRK3, NUCB2, NUGGC, NUPR1, NXPE3, OAS3, OGT, OLFM2, OLR1, ORAI2, ORMDL1, OTOP3, OTX1, OVOL1, OVOL2, P2RX1, P2RX4, P2RY1, P2RY10, P2RY13, P2RY8, P3H2, PACSIN3, PADI2, PAG1, PAK6, PALM2AKAP2, PAQR5, PARM1, PCDH17, PCDH7, PCDHGC3, PCED1B, PCMTD1, PDGFD, PDK1, PDK4, PDLIM2, PDLIM3, PDXP, PECAM1, PERP, PGBD5, PGM3, PGPEP1, PI3, PIGP, PIK3C2G, PIK3CG, PIM2, PIP5K1B, PIP5KL1, PITPNM3, PITX1, PKP1, PKP3, PLA2G3, PLA2G4D, PLA2G4E, PLA2G4F, PLAG1, PLCG2, PLEK2, PLEKHG3, PLPP5, PLXNC1, PNOC, POF1B, POU2AF1, POU2F2, POU3F1, PPCDC, PPM1K, PPP2R2C, PRAG1, PRDM1, PRDX4, PREB, PRIMA1, PRKCB, PRLR, PROK2, PRR22, PRSS27, PRSS3, PRSS8, PRTG, PSAT1, PSCA, PTGER3, PTK2B, PTK6, PTMS, PTP4A3, PTPN7, PTPRF, PTPRZ1, QPCTL, QPRT, QSOX1, RAB25, RAB30, RAB38, RAB39B, RABGEF1, RAC2, RAD17, RAPGEFL1, RARG, RASAL1, RASGRP3, RASSF6, RBBP8NL, RCSD1, RGL3, RGMA, RGPD2, RHBDD1, RHOD, RHOH, RHOV, RIN1, RIPOR2, RMI2, RNASE6, RNASE7, RNF222, RNF225, ROR1, RPS4Y1, RPTN, RSAD2, RTN4RL1, RWDD2A, S100A10, S100A14, S100A16, S100A2, S100A8, SACK1A, SACK1B, SACK1C, SACK1F, SACK1G, SACK1H, SAMSN1, SAR1B, SBSN, SCAMP5, SCN3A, SCNN1D, SCNN1G, SDR9C7, SEC11C, SEC14L1, SEC24A, SEC24D, SEC62, SEL1L, SEL1L3, SELENOS, SELL, SEMA4B, SERPINA3, SERPINB13, SERPINB4, SERPINB5, SERPINB7, SERPINI1, SETDB2, SFMBT2, SFN, SFRP4, SFTPD, SH2B2, SH2D5, SHANK2, SIRPB1, SIRPB2, SKAP2, SLAMF6, SLAMF7, SLC11A1, SLC15A2, SLC16A9, SLC17A9, SLC1A4, SLC22A3, SLC25A42, SLC25A45, SLC26A9, SLC27A6, SLC2A1, SLC2A11, SLC33A1, SLC39A8, SLC41A2, SLC43A1, SLC47A1, SLC47A2, SLC50A1, SLC5A1, SLC6A11, SLC7A7, SLC7A8, SLFN11, SLPI, SLURP1, SMAP2, SMPDL3B, SOWAHC, SOX15, SOX5, SOX6, SOX9, SP140, SPAG17, SPAG4, SPATS2, SPCS1, SPCS2, SPCS3, SPINK5, SPINK7, SPMIP4, SPRR1A, SPRR2G, SPTBN2, SRGN, SSR3, SSR4, SSTR2, ST6GAL1, ST6GALNAC4, ST8SIA4, STAC2, STAP1, STAP2, STK17B, SULT2B1, SVIP, SWT1, SYVN1, TACC2, TAGAP, TAS1R3, TASL, TBC1D9, TBCEL, TBXAS1, TCEANC, TCF4, TCN2, TDO2, TENM4, TENT5B, TENT5C, TG, TGM5, TGM6, TGM7, THAP5, THEM5, THEMIS2, TIFA, TINCR, TIPE3, TLCD4, TLR1, TLR10, TLR6, TLR9, TMC5, TMED5, TMEM132B, TMEM156, TMEM182, TMEM198, TMEM263, TMEM265, TMEM39A, TMEM40, TMEM54, TMEM71, TMEM79, TMPRSS13, TMT1A, TNFRSF10C, TNFRSF13C, TNFRSF17, TNNT2, TNS4, TOR3A, TOX, TP53AIP1, TP53INP1, TPD52, TPST2, TRAM1, TRAM2, TREM1, TREML2, TREX2, TRIM29, TRIM7, TSHR, TSPAN12, TSPAN13, TSPO, TTC22, TTC39A, TUBA1C, TUBA4A, TUBB2A, TUBB4B, TXLNB, TXN, TXNDC11, TXNDC15, TXNDC5, TXNIP, TYRO3, UBA5, UBE2J1, UGT2B17, UMAD1, UNC13A, UPK3BL1, USH1G, USP43, USP48, USP9Y, UTY, VAMP1, VANGL2, VASH2, VAV1, VIT, VLDLR, VNN2, VOPP1, VSIG8, VSNL1, WFDC12, WFDC5, WFS1, WIPI1, WNT2, WNT7B, WNT9A, WSCD1, XBP1, XKRX, ZBP1, ZBTB32, ZBTB38, ZDHHC2, ZFAT, ZFP69B, ZFY, ZMAT1, ZNF185, ZNF214, ZNF215, ZNF253, ZNF275, ZNF281, ZNF37A, ZNF546, ZNF69, ZNF750

Column: pone.0296925.s008.pdf-6-Unnamed_1
Genes (9): AADAC, ADGRG7, ARC, CCER2, DCT, FOSB, PAX1, TM4SF19, TYRP1

Column: pone.0296925.s008.pdf-8-Unnamed_0
Genes (5): ATP12A, KLRG2, KRT76, LCE3C, PLA2G2F

Column: pone.0296925.s008.pdf-9-Unnamed_0
Genes (12): ABHD3, ADGRD1, ADGRE5, ADGRF5, ADGRL4, AP1S2, APBB1IP, APLNR, AVPR1A, C3, C5AR1, CALCRL

Column: pone.0296925.s008.pdf-10-CCR1
Genes (21): ACKR5, CCR2, CLEC4E, CR1, CR2, EDNRB, F2RL2, FCER1G, FCGR1A, FCGR2C, FZD3, GPR162, GPR180, GPR22, GPR34, GPR4, GPR52, GPR65, HRH2, ITGA1, ITGA4

Column: pone.0296925.s008.pdf-10-P2RY2
Genes (7): PLA2G2F, PLA2G4B, PLD2, SMO, SRC, VAV3, VIPR1

Column: pone.0296925.s008.pdf-11-ITGAM
Genes (20): BCL2A1, CDKN1B, FOXO1, GDF15, IL18RAP, IL6R, ITGA1, ITGA4, ITGAX, LBP, LYN, MSR1, PLA2G4C, PTGFR, S1PR3, S1PR4, TLR2, TLR4, TLR8, WIPF1

Column: pone.0296925.s008.pdf-12-ITGAM
Genes (11): AKAP12, ITGAX, PDE10A, PDE1A, PDE4A, PDE4B, PDE4D, PDE5A, PDE7B, PRKACB, PTGS2

Column: pone.0296925.s008.pdf-12-IL4R
Genes (14): CACNA2D2, CACNB4, GDPD3, GNA11, IL9R, INPP5J, PDE6A, PIK3R2, PPM1J, PPP1R14B, PPP1R14C, PPP1R3C, PPP2R2B, PPP2R3A

Column: pone.0296925.s008.pdf-13-Unnamed_0
Genes (14): ACKR5, BCL2, C3, CALCRL, CASP3, IL1A, PDE10A, PDE1A, PDE4A, PDE4B, PDE4D, PDE5A, PDE7B, PLCL2

Column: pone.0296925.s008.pdf-14-PIK3R2
Genes (17): ACAT2, DHCR24, DHCR7, DUSP14, MVD, MVK, PLCD1, PLCD3, PLCH2, PMVK, PPARG, PRKAR1B, RXRA, SQLE, TFAP2A, TFAP2C, TM7SF2

Column: pone.0296925.s008.pdf-15-EPHX2
Genes (18): INPP5J, IPPK, ITPKC, NUDT1, PIK3R2, PLCD1, PLCD3, PLCH2, PPFIA3, PPM1J, PPP1R14B, PPP1R14C, PPP1R3C, PPP2R2B, PPP2R3A, PTPN13, SGPP2, SSH3
